Source: Rummagene, which extracts columns of genes from supplementary tables. Genes are given as human symbols even where the study used another organism, and not in the table's order.

Genes (60): AGR2 ARF1 ATXN7L3B BAG1 BUB3 CAPG COQ7 COX6B1 CRIPT CSTB CTSL EIF3D FKBP2 GHITM GNB2 GSTP1 GSX2 GTF2A2 H2AJ HPS4 LAMA2 LAMA3 LNPK LOXL4 LSM7 METTL23 MRPL24 MYL9 MZF1 NANOG NDUFA2 NPM3 OFD1 PDRG1 POLE PSMA4 PTMA RBM39 REST RPS5 RRM1 SIRT1 SIVA1 SLC1A2 SNRPE SNU13 SPOCK3 SRSF2 TMEM176A TMEM210 TMEM242 TMEM41A TMEM9B U2AF1 UAP1 UBE2D3 UQCR10 USE1 WDR1 YBX1
Column: pnas.2322203121.sd15.xlsx-Sheet1-Unnamed_256

Genes (57): ATP5IF1 ATP6V0B ATP6V1F BCAS2 CBX5 CCT6A CENPA CNTNAP3 COX6A1 DCAKD GM2A GPX8 GUCY1A1 HINT2 HMGCS1 HPS5 IDH2 ITM2C JUNB KLF6 LAMB2 LGALS3 MANF MASP2 MRPL28 MRPL58 MRPS28 MT-CO1 NDUFAF8 NFKBIA PDE8A PFN2 PIGQ POU3F1 PPIB RAB11A RAB14 RAC2 RFX1 RNF113A RPL35A RPS6 SAT1 SLC1A4 SRI SYS1 TARDBP TAX1BP1 TMPRSS2 TSPAN13 TUBGCP6 TXNRD3 UBP1 UQCC2 USE1 VCAN ZFAND6
Column: pnas.2322203121.sd15.xlsx-Sheet1-Unnamed_257

Genes (60): ANXA1 ASPH ATP5MC3 ATP6AP1 BCAS3 BTF3 CDC14A CMTM3 CMTM7 COX5B CTSD DBI DENR DHDDS DRAM2 DYNLRB1 FKBP4 GADD45A GUCY2D H2AX HIKESHI HNRNPA1 HPS6 KLK6 LBP LMO4 LMX1B LSM1 MEP1A MRPL15 MRPL57 MTFR1L PDZD4 PFDN1 PIM3 POLR2J POU3F4 PPARG PTTG1IP RAC1 RGS10 RHEB RPS21 RPS6KA2 S100A13 SERP1 SLC6A1 SYPL1 TCEAL9 TMED10 TMED2 TMEM147 TNPO3 TOMM7 UCHL3 UFD1 VCP VPS35 XPNPEP1 ZNF207
Column: pnas.2322203121.sd15.xlsx-Sheet1-Unnamed_258

Genes (56): AK2 ANXA10 APEX1 ATP6AP1 BAX CASP6 CAVIN1 CCT6A CNIH1 COMMD3 COX6A1 CRIP1 DEK DSTN DTYMK ELOVL5 EXOSC7 FIS1 GSTM2 HAND2 HARS1 HINT1 HPSE HSD17B10 JADE1 KLKB1 LECT2 LOX MDH2 MED21 MEP1B MRPL12 MYL12A NFKBIA PCBP1 PDZD9 PNLIPRP1 POU4F1 PRKD3 PSAP PSMB6 RAC1 RNF2 RPL36A RPS20 RPS6KB1 SDHC SELENBP1 SELENOK SLC6A3 SSNA1 TIMM8B TMED9 UGT8 ZNF106 ZNF217
Column: pnas.2322203121.sd15.xlsx-Sheet1-Unnamed_259

Genes (59): ANXA11 APRT ATP5F1C ATP5MC1 ATP5PD ATP6V0E1 ATRAID BUB3 CBR1 CCT6A CHP1 CKS1B COX7C CYBA DCTN3 DGAT2 DYNLL1 EIF1B EMG1 GCSH GRHL2 HBA1 HDGFL1 HMOX2 HRG HSPA1A ISCA1 KIF4A KNG1 LEF1 LPL LRPAP1 M6PR MDH2 MRPL33 NOP10 PECAM1 PIGQ POU4F2 PPP1CA PRPSAP1 PTP4A1 RAB34 RPL17 RPL21 RPS13 SCPEP1 SEC11C SEL1L3 SELENOW SERF2 SERP1 SLC38A2 SLC9A2 SPCS1 SPCS2 TMEM160 TSPAN13 VASP
Column: pnas.2322203121.sd15.xlsx-Sheet1-Unnamed_260

Genes (56): AK2 ANXA13 CCT7 CDC23 CENPX CETN3 CHCHD3 CNIH4 COPS5 ECHS1 FAM50A FXYD5 GRHPR HBA2 HNRNPF HSPB1 IFRD1 LAMP2 LARGE1 LGALS3 LRP2 MAGOH MCOLN2 MMP10 MRPL52 NAXD NDUFA12 NDUFAB1 NOP58 NUDCD2 PDHA1 PFKFB3 PHB2 PMF1 POU4F3 RAD54B RPL21 RPN1 RPS17 RUVBL2 SAMM50 SH3BGRL3 SH3YL1 SLC9A3 SSR2 TIMM8B TNFAIP8 TNFRSF1A TPM3 TRA2B TRAPPC1 TUBA1A URM1 VAMP3 VIM YBX1
Column: pnas.2322203121.sd15.xlsx-Sheet1-Unnamed_261

Genes (60): ADK ANAPC13 ANXA2 BANF1 BCL2L14 CD164 CDC16 CDC37 CTSL ELOVL1 ERH ERP29 ETHE1 GLUL H2AJ HES2 HMOX2 HSD17B10 ID3 IFRD1 IGFBP4 LAT LDHB LGALS9 LTBP2 MESP1 MIF MMP11 MRPL33 NDUFB10 NDUFV2 NOL11 PCOLCE PFKP PGRMC1 PRKCE PRPF19 PRR13 RABGGTB RPL17 RPL32 RPS19 RSRP1 SDHA SET SLBP SLCO2A1 SMIM12 SNRPB SRM SSR3 TCP1 TKT TMEM50A TMEM97 TSPAN4 UCHL5 UQCR10 VAPA ZIC1
Column: pnas.2322203121.sd15.xlsx-Sheet1-Unnamed_262

Genes (61): ACLY ANXA3 ATP6V0B CAPNS1 CCNA2 CCT4 CDK4 CHCHD3 CNN3 CNPY2 COPA EIF1AX FXR1 GAPDH GRN H2AJ HES7 HSPA5 IFNA1 LCK LGI1 LTK MMP12 MRPL21 MRPL34 MRPL42 NAPA NDUFB11 NDUFB2 NENF NUP43 NXPE3 OXCT1 PGPEP1L PNISR POLR2J PRKG1 PRPF19 PRRX1 PTTG1 QSOX1 REEP3 RPLP1 RPN1 RPS20 S100A11 SDHD SEC11C SELENOK SLIT1 SPAG7 SRI TCF7L1 TIMM10B TIMM13 TMEM147 TPM4 TSSK3 TYMS UCP2 ZIC2
Column: pnas.2322203121.sd15.xlsx-Sheet1-Unnamed_263

Genes (58): ADH5 ADSS2 ANKRD60 ANXA4 APOO ATP5MC3 ATP6V0E1 BTG2 CANX CCNA1 CCT2 CCT8 CISD3 DNAJC8 DTYMK DUT EIF5 GAMT HEY1 HSD17B10 IFNA10 LASP1 LCP1 LHX1 LRIG1 MAPK4 MMP13 NCOA3 NDUFA7 NDUFS5 NEDD4 OAT PDCD5 PHF19 PPA1 PSMD14 PSME1 RALY REEP5 RPL13A RPL24 RPL35 RPS21 RPS3A RTN3 S100A10 SNX5 SRD5A2 SRSF11 SYPL1 TACSTD2 TIMM17A TMED9 UCHL3 USP44 YPEL3 ZFAND5 ZIC3
Column: pnas.2322203121.sd15.xlsx-Sheet1-Unnamed_264

Genes (56): ABHD4 ANAPC13 ANXA5 ATP5F1A BIRC5 CCNB1 CHAF1B CHCHD2 CNTNAP2 CTTN DLST DNAJC9 ECHDC2 FKBP11 GMNN GNB2 GTF3C6 HCFC1R1 HHAT HMGB3 HTRA1 IFNA13 LAMP1 LAMTOR1 LCP2 LHX2 LSM6 MAB21L1 METTL9 MGST1 MICOS10 MMP14 MRPL23 MRPS21 MRPS24 MYDGF NDUFB10 NRARP PAIP2 PHKG1 POLR2I PSMA2 RNPEP RPS13 RPS25 SEC11A SF3B1 SH3GLB1 SRI SSTR1 TOP1 TXNDC17 TXNL4A UBA2 YWHAE ZNF140
Column: pnas.2322203121.sd15.xlsx-Sheet1-Unnamed_265

Genes (55): ACOX1 ANXA6 ARF4 ATP5MF AUTS2 BIN1 C1QBP CCND2 CCT3 CDC7 CFAP20 CHMP2A CIAO2A EIF2S1 ENO1 GNG5 GSTM5 GTPBP3 HBEGF HHEX HNRNPC IFNA14 LHX3 LIMD2 LMAN1 MCL1 ME1 MED10 MMP15 MORN2 OAZ1 PCYT2 PIK3CD POLDIP2 PPDPF PRPF19 PSENEN PSMA6 PYY RAB11A RBM39 RPS18 RPS25 RPS26 RSL1D1 SMAD6 SNRPE SOCS2 SSTR2 SSU72 TIMM8B TMEM134 TST UQCRC2 ZNF217
Column: pnas.2322203121.sd15.xlsx-Sheet1-Unnamed_266

Genes (60): ABCC8 ANXA7 AP1M2 ARF1 ATP6V1F BRIX1 BTRC CCT5 CDC45 CENPW CHN2 CS CTSD EIF1 EMC6 FECH GPX4 HHIP HMOX1 IFNA16 IL18 IRGC LHX4 LOX MAF MAP1LC3A MAP3K12 MDH2 MFAP2 MMP16 MRPL51 MRPL54 NAP1L1 NDUFAB1 NDUFB10 NDUFB3 NDUFB5 NFKBIA NME2 NOL7 PDCD6 PIWIL2 PRDX5 PTGDR RPL24 RPL7A RPS26 RPS27A RTCB SERBP1 SLC3A2 SLIRP SNX6 SOD1 SOD2 STARD3NL TSPAN4 TSPO VDAC3 YWHAB
Column: pnas.2322203121.sd15.xlsx-Sheet1-Unnamed_267

Genes (57): ACTG1 ANXA3 ANXA5 ANXA8 AP1M2 ARL6IP1 ATOX1 CARMIL1 CCND3 CIAO2A CNIH1 CPT2 ETFB FTH1 H2AC6 HCFC1R1 HLX HNRNPA1 HSP90B1 IFNA17 ITGB1 ITM2C JPT1 JTB LHX9 LINGO1 LMAN2 MAL MMP17 MRFAP1 NDUFA1 NDUFA12 NDUFB5 NOP53 NOP58 ORMDL1 PDHA1 PHB1 PITPNC1 PKM PLA2G4E PRDX1 PTGER2 RPL28 RPL36A RPS27A RPS29 RRM2 SNRPD2 SOD1 TAGLN2 TAL1 TMBIM6 TMEM147 USP7 VTA1 YRDC
Column: pnas.2322203121.sd15.xlsx-Sheet1-Unnamed_268

Genes (52): ACTG1 ALDH2 ANP32E ANXA9 AP1S1 BNIP3 BZW1 CAPNS1 CCNE1 EIF4E2 FABP3 FMC1 FOSL2 FZD3 GNL3 GPX4 H2AC17 HNRNPH3 ID3 IFNA2 LMX1A LYN MAP6 MDH2 MMP19 MNX1 MRPS12 MSRB1 NDUFA5 NDUFB6 PAFAH1B3 PHYH PRPF38A PSMG4 PTGER3 PTMS QKI RPA3 RPL13A RPL24 RRAS RWDD1 RYR3 S100A13 SMDT1 SNRPC SPAG7 STUB1 TBX1 TIMCC TMOD4 WDR83OS
Column: pnas.2322203121.sd15.xlsx-Sheet1-Unnamed_269

Genes (53): ALDH2 ATP5F1A ATP5PO ATP6V1A C1QA CCNH CCT2 CNDP2 COX7A2L DERL3 EIF2S1 FOS FOXD3 FUS GNG12 HMX2 HSD17B10 IFNA21 IMMP1L KAT6A KLF6 LIAS LSM6 MACF1 MAPT MMP2 MT-ND3 NDUFV3 PHF5A PLCG2 PLTP PSMD12 PSMD5 PTGER4 RHOA RNPEP RPL10 RPL28 RXRB S100A11 SEC11C SERF1A SMIM3 SNRPE SSR3 SYS1 TBX2 TMEM147 TSPAN3 TXNL1 VCP VDAC3 WDR89
Column: pnas.2322203121.sd15.xlsx-Sheet1-Unnamed_270

Genes (55): ACTG1 AKR1A1 ATP5PF ATP6V1C2 BANF1 C1QB CALM2 COX14 COX17 DAZAP2 DPH6 EIF3F EIF3M GNB2 H2BC21 HMX3 HNRNPC IFNA4 IFNGR1 ILK JUN KARS1 LAMP2 LGALS3 LGALS9 LPAR1 LRRC34 MAFF MECOM MID1IP1 MLLT10 MMP20 MRPL18 MRPL52 NAXD NDUFA9 NDUFS7 NECTIN2 NMRK2 PDIA3 PKMYT1 PLEKHF2 PSMA1 PTGFR RAB11A RAB9A ROMO1 SFR1 SON TBX5 TIMM13 TMEM14C VBP1 VPS52 ZCRB1
Column: pnas.2322203121.sd15.xlsx-Sheet1-Unnamed_271

Genes (53): ACP5 ACTN1 ANP32A ARPP19 ATP5F1A ATP6V1G1 C1QC CABLES1 CCNL2 CD151 CD99 CFL1 FTL H4C3 HOXB1 HSD17B12 IER2 IFNA5 ITM2B ITM2C LSM8 LSP1 LYPD4 MAFG MAGED1 MMP21 MPC1 MRPL42 MTHFD1L NDUFS6 PDIA6 PGM2L1 PIN1 PLEKHG5 PPA2 PTHLH PYGB RAB1A RPL17 RPN2 SALL2 SEC62 SERINC3 SMC3 SSU72 TCEA3 TSPAN3 UQCRC2 VASP VDAC2 YBX1 YBX3 YPEL3
Column: pnas.2322203121.sd15.xlsx-Sheet1-Unnamed_272

Genes (52): ALDH2 ASNS ATP5ME ATP5PB C1QL1 CCNB2 CD63 CLIC1 COMMD3 COX6C CS CSTB CYP2S1 DEGS2 ELOB ENY2 GNPTG H4C8 HBP1 HOXB13 IFNA6 LAMP2 LTB4R2 MAFK MID1 MRPL20 MRPS21 MYDGF NANS NDUFA8 NDUFB3 OAZ2 PHOSPHO2 PLEKHM1 PXMP2 RPL27A RPS8 SALL1 SCD SDCBP SF3B6 SLC7A5 SSR3 TALDO1 TBX3 TIMM10 TMEM126A TOMM20 TUBA1B VDAC1 VEGFB WDR20
Column: pnas.2322203121.sd15.xlsx-Sheet1-Unnamed_273

Genes (51): ACADL ANAPC13 ARF5 BAG1 BTF3 C1QL2 CACYBP CCNE2 EIF3C EMC10 GNAS GNG5 H4C2 HNF1B HNRNPD HOXB2 IFNA7 ITM2B LYST MAPK1 MED28 MLLT3 MMP24 MRPL42 MT3 NDUFS6 NIT2 NUDCD2 PCYT2 PDCD6IP PGLS PML PRDX4 PSMB7 PTMS PYCR2 R3HDM4 RASGRF1 RNF166 RPLP2 RPN1 S100A13 SC5D SCO1 SFXN1 SPC24 TAF15 TMX1 TXNRD1 UQCRB UQCRC1
Column: pnas.2322203121.sd15.xlsx-Sheet1-Unnamed_274

Genes (51): AGA ATP5MC1 BST2 C1QL3 CALD1 CAVIN3 CENPL COMTD1 DERL1 DYNLL1 FBL FOXO4 GMNN H4C5 HAGH HNRNPA2B1 HOXB3 IFNA8 MAP2K1 MAPK14 MDH1 MKKS MMP25 MRPL18 MRPL42 MRPS15 NR2F2 PMM1 PSMB2 PTMS PXMP4 PYCARD RACK1 RALY RBP4 RCN2 RPN1 RRP15 SCNN1A SDF2 SELENOK SGK1 SLIRP SNRPD2 STUB1 SYCE2 TMEM256 TPGS1 TXN2 UBA52 VNN1
Column: pnas.2322203121.sd15.xlsx-Sheet1-Unnamed_275

Genes (50): ADH5 ANAPC13 ATP5MG ATP6V1E1 ATP6V1F BIRC5 C1QL4 CDC7 CITED1 COMMD3 COX4I1 DEGS1 FCF1 FKBP1A GLB1L3 GMNN H4C14 HOXB6 HSPA9 IDH2 IFNB1 LGALS3BP LIN52 MAPK1 MAPK3 MAT2A MCFD2 MMP27 NAA30 NDUFC1 NDUFS5 NDUFV3 PMM2 PNPLA7 POLR1C PRR13 PSMA2 PSMD13 PTTG1IP RBX1 RGS10 RPS28 SDC4 SNX3 SRSF2 THBD THUMPD3 UBC UBL4A YPEL3
Column: pnas.2322203121.sd15.xlsx-Sheet1-Unnamed_276

Genes (53): ACP5 ATP12A ATP6V1F BTG2 C1QTNF1 CANX CD82 CDC45 COXFA4 EIF2S2 FAM162A GAL GRN HIGD2A HK2 HM13 HOXB7 HSPA9 IER2 IFRD1 LSM8 MAPK14 MCAM MCRIP2 MDH2 MMP28 MRPL18 MSX1 MTCH2 MTF2 MTX2 NKX2-1 OSTC PLD3 POLD1 PRDX4 RAD54L RBBP7 ROMO1 RPL5 RYR3 SELENOP SERPINB5 SIN3B SLC25A3 SNRPB2 SRSF5 SYS1 TMEM170A TMEM50A TMEM50B VBP1 ZW10
Column: pnas.2322203121.sd15.xlsx-Sheet1-Unnamed_277

Genes (55): ABHD17B ACTRT2 ATP5F1E ATP6AP2 BCAP31 BCKDHA BUB3 C1QTNF2 CCT5 CD63 CLU COQ7 CYB5R3 DDX5 EOMES EZR GABARAP HOXB8 ICAM5 IFT20 IGF1 MAPK3 MCM2 MERTK MIF MMP3 MT1A MYL12A MYL6 NDUFS4 OSR1 P4HB PAM16 PFDN1 PLEKHB2 POLR2E PORCN PRDX4 PSMB4 RAB14 RNASE1 RPP21 RTN3 SCN4B SDHC SET SNRPA SRP14 SRSF7 TOMM20 TOMM5 TRMT112 TTF2 UBE2B UBL3
Column: pnas.2322203121.sd15.xlsx-Sheet1-Unnamed_278

Genes (52): AASDH ALDH7A1 ARPC1A AURKB BCAP31 C1QTNF3 CD164 CHCHD7 COPS9 CSRP2 DCAKD DDRGK1 EIF6 EXOSC5 EZR FAM162A FAM221B FZD1 HNRNPF HOXC11 HSPA9 HSPE1 IGF2 LAMP2 MAPK8IP3 METAP1 MGST1 MLF2 MMP7 MT1B OGT PDAP1 PFDN4 PIPOX PMF1 POLR2F PPDPF PPP1R37 PRKAR1A RAB14 RACGAP1 RANBP1 RTN4 SCNN1G SF3B6 SFRP1 SKP1 SLC1A4 SLC22A1 TLL1 UBXN1 VAT1
Column: pnas.2322203121.sd15.xlsx-Sheet1-Unnamed_279

Genes (55): ACTN4 AIG1 ARHGDIA ARL6IP5 ARRDC1 ATP5MC3 ATP6V0D1 C1QTNF4 CCNH COX6A1 CYCS EGF EIF4G2 FZD7 GAR1 GNAI2 GNG5 H1-0 HOXC12 HSD17B12 HSPE1 IGFBP1 IMMP1L KRTCAP2 LMO4 MATN2 MFN2 MMP8 MRPL30 MRPL48 MT-ND3 MT1H NDUFAB1 NOP58 PARK7 PLS3 PPP1R8 PRMT1 PSMB2 PTMS PTTG1 S100A1 SCTR SFRP2 SLC2A4 SPAG7 SRP14 TIMM17B TMBIM4 TMEM208 TMEM59 TP73 UBE2D3 WDR36 ZNF589
Column: pnas.2322203121.sd15.xlsx-Sheet1-Unnamed_280

Genes (50): ABRACL ACAA2 ACTN4 C1QTNF5 CCND2 CCT2 COMMD4 DCTN3 DUT DYNLL1 EHD1 EZR FXYD5 GNL3 H2AC18 HNRNPH3 HOXC4 HSPA9 IL1A KMO LPCAT3 MDH1 MET MIA3 MMP9 NAP1L1 NDUFA1 NDUFA13 PCBP1 PIP4P1 PPA1 PRMT7 PSMD1 PSMF1 RNF138 RPS10 SCP2 SDC2 SELENOW SLC25A39 SLC7A1 SRSF4 SRSF5 STT3B TMEM205 TOMM5 TRH TUBB4B TXN2 UQCRQ
Column: pnas.2322203121.sd15.xlsx-Sheet1-Unnamed_281

Genes (55): ACTR3 ARL1 ASL ATP5PF C1QTNF6 CENPA CFAP36 CFL2 CNN3 COA3 COMMD7 COX17 COX7A2L CSRP1 CST3 CXCL2 EIF3L FGL1 H2BC21 HOXC5 IDH2 IL1B IRF1 KIF23 KRTCAP2 LAMTOR1 MIF MKNK2 MMP12 MT1M NAA38 NDUFB2 NGLY1 NME2 NOP16 PAICS POLR2F PSMB6 PTBP1 RAB14 REEP5 RPA3 RPL12 RRP1 SDF4 SFRP1 SGK1 SIVA1 SLC12A2 SNRPB SPCS1 TLE5 TRPC5 UGDH YWHAZ
Column: pnas.2322203121.sd15.xlsx-Sheet1-Unnamed_282

Genes (52): ANP32E AOC3 ATP5MC1 BCAP31 C1QTNF7 CDC37 CEP41 DTYMK ETFA ETFB GOT2 GSDMA H1-0 H2AJ H4C3 HES1 HOXC6 HSPE1 IL24 IRX2 LARP7 MAP1LC3B MMRN1 MRPL13 MRPL18 MRPS24 MT1X MYH10 NDUFA12 OGFOD1 OSTC PDIA3 PSMA8 PSMB4 REXO2 RPL10A RPL29 RPL38 SCG5 SFRP5 SLC22A3 SLC25A3 SRP19 SRSF6 SSU72 SUCLG1 TMEM167A TOB1 TPI1 TUBB4B UBL4A UCN
Column: pnas.2322203121.sd15.xlsx-Sheet1-Unnamed_283

Genes (50): ACOT7 ADH1A ANAPC11 ANAPC5 ARPC3 CD81 CD9 CEP135 CFAP263 CLIC4 COPE COX6B1 DYNLL1 ESF1 FCGBP GCAT GTF3C6 HOXC8 HPCAL1 HSP90B1 IGFBP7 IL6 LAMTOR2 METTL27 MRPL17 MSTN MTM1 NCAM1 NFKBIA OGFOD2 PPIB PTPN20 RAB11A RDH10 RPL7A SEC61B SELENOK SHH SLC22A4 SLC25A5 SLIRP ST3GAL2 SURF4 TIMM8B TOMM5 TSN TTF2 UCP1 UQCC3 ZCCHC10
Column: pnas.2322203121.sd15.xlsx-Sheet1-Unnamed_284

Genes (48): ADH5 ADIPOR1 ANAPC11 ATP5PO AZIN1 BSG CDC50A CEP57 COX17 COX5A DNAJA1 DNAJC9 ERP44 F11R FADD FDPS FOS FUT9 GKAP1 GSTM5 HES1 HOXD1 ILK LARP7 MIEN1 MSX2 MYF6 NCKAP1L P4HA1 PAICS PARVA PHPT1 PMEL PSMC5 PXMP2 RPA2 SELENOF SHOX SMDT1 SNAPC1 STOML2 SUCLG1 TEAD2 TRMT112 TUBA1C VDAC1 VDR YWHAH
Column: pnas.2322203121.sd15.xlsx-Sheet1-Unnamed_285

Genes (50): ALDOA ANP32B ATP6AP1 CCND2 CD63 CLEC11A CNBP COA3 CS EIF3M EIF4EBP1 FXYD5 GCSH HOXD12 HSD17B10 INS KNTC1 LSR MAD2L2 MRPL42 MRPL45 MTOR MYO5B NEO1 OGT P4HA2 PCYT1A PFDN1 PLIN2 PSMB3 RCN1 RNASEH2C RPS6KA4 SELENOS SH3GLB1 SHOX2 SKIL SKP1 SNAPC3 SNRNP70 SPRED1 SQSTM1 SUCLG2 TBCA TRAPPC2L TUBA1B TXNDC17 UQCC2 WNT1 ZFAND5
Column: pnas.2322203121.sd15.xlsx-Sheet1-Unnamed_286

Genes (47): ADIPOR1 ATP5F1C BCAS2 CDC42BPA CKAP5 CLEC12A COPS5 ECH1 EEF1D EIF4A2 FABP5 FUCA1 GINS2 GSTK1 GSTM5 HOXD13 IER3IP1 IRF1 MRFAP1 MTPN MYOD1 NENF NFASC P4HA3 PHLDA3 POMP PSMA3 PSMG4 RAB11A RAB27A RHOB RIOK2 RPL23A SAP30 SAR1B SFR1 SGMS1 SLC1A1 SLIRP SNRPA SPINT2 ST8SIA1 TXN UBA52 UQCRC2 WNT2 YBX1
Column: pnas.2322203121.sd15.xlsx-Sheet1-Unnamed_287

Genes (45): ACTG1 AMIGO2 ANAPC5 CDK1 CFLAR CLEC12B COX5B CUL1 EEF1AKMT1 EIF2S2 GAPDH GPRC5B HLTF HOXD3 IRF2 LAMP2 MRFAP1 MRPS21 MRPS24 MUSTN1 NBL1 NDUFB11 NDUFB5 NDUFV2 NFIB NUDCD2 P4HTM PIK3R3 POLR2C PSMB5 PSMB7 PSMD14 RAB14 RAB35 RMDN3 RTN4 SIM2 SNRPD3 SRSF11 SSRP1 TMBIM6 TMEM50A TMEM59 UQCRC1 WNT6
Column: pnas.2322203121.sd15.xlsx-Sheet1-Unnamed_288

Genes (46): ADA2 ANP32B CCT4 CCT6A CCT7 CLEC14A CLK1 CNN3 CSNK1A1 DKC1 FAM162A GGCT GINS1 GNG12 HDAC3 HOXD4 ISL1 JKAMP MCM6 METAP2 MRPL40 MRPL42 MYF6 NCAM1 NGFR PAMR1 PARG PMM1 PPIB RBP1 RPL10A RPS27 SDF2L1 SIX1 SKA2 SLC31A1 SMDT1 SNRNP70 SOD1 THOC7 TMED2 TUBB UBE2C UQCC2 WBP2 WNT7A
Column: pnas.2322203121.sd15.xlsx-Sheet1-Unnamed_289

Genes (45): ALDOA AP3B1 ATP1A1 BRWD1 CD24 CDC42 CENPW CENPX CLEC18A CNN3 DRC8 ECHS1 GLRX3 HOXD8 IER5L ITGA2 LAMP1 LLPH MAGED2 MYH10 NDP NDUFB11 NKX2-1 OAZ1 PAPPA PPIA PRDX3 PRPF19 PSMA4 PSMB6 PSMD6 RAB6B RPN2 SF3B6 SIX3 SNRPA SOD2 SOX12 TMBIM1 TMBIM4 TMED10 TMEM256 TMEM33 TSC22D1 WNT10B
Column: pnas.2322203121.sd15.xlsx-Sheet1-Unnamed_290

Genes (47): ARPC1A ARPC3 CBX1 CDC14B CDC6 CLEC1A CSTB DAP EMC7 FAR1 FUBP1 H3-3A HOXD9 HSPA9 ID2 IDH2 ITGA2B KAT2B LASP1 MED11 MRPL17 MYH9 NDUFB3 NDUFB6 NDUFC2 NEFM NOG NOL7 NONO PAPPA2 PHKG2 POLR2E PSAT1 RAB14 RAD18 RBBP4 RBM8A SLC1A2 SNRPE SP4 SQSTM1 TMBIM6 UQCRQ VDAC3 WDR75 WNT11 ZFP36
Column: pnas.2322203121.sd15.xlsx-Sheet1-Unnamed_291

Genes (42): ARL6IP1 ATXN10 CDC16 CDC20 CLEC1B CNIH1 COX6B1 CYCS DNAJB9 EMC10 HPCAL4 ITGA5 LLPH MDK MEA1 METAP2 MRPL12 MYL12A NAPA NDUFB6 NEFH NOP58 PABPC1 PCSK5 PIMREG PINK1 PLPP1 POLR2F PSMD6 RAD51B RPA1 RPL27 RPS7 SEC61G SLC1A4 SNRPN SNX6 SPIB SUCLG1 VDAC1 WT1 YWHAE
Column: pnas.2322203121.sd15.xlsx-Sheet1-Unnamed_292

Genes (45): ABHD12 ACADL AK3 CCT2 CDC25A CKS2 COPS5 DYNLRB1 FYRD1 G3BP2 GABARAPL1 GDE1 HJURP HNRNPD HPSE2 ITGA9 MBD4 MRPS15 MYL12B MYL6 MYL9 NDUFA2 NDUFA6 NDUFB2 NELL1 NR4A1 NUCLEOLIN PCSK6 PTRH1 PUS7 RASGRP1 RHOC RPL13A SDHB SLC6A1 SNRPA1 SNX1 SNX6 SRD5A1 TCEAL8 TCEAL9 TFG TKT USO1 ZIC1
Column: pnas.2322203121.sd15.xlsx-Sheet1-Unnamed_293

Genes (46): ALDH2 AP3D1 BRIX1 CDC25B CKS1B CLEC2L COPS6 COPZ2 CSTB EIF3F EIF4A1 EIF4E2 ELOB EPB41L4B GLUD1 HCFC1R1 HRK HSPA2 ITGB3 MFF MRPL12 MYOD1 NDUFA2 NDUFS5 NEDD4 NEFL NR4A3 OAZ2 PFDN6 PLAT RAB11A RBM46 RFC4 RNH1 RPL24 SDHB SELENOS SKIC8 SLC6A3 SNX5 SON SRI TALDO1 THOC7 TONSL ZBTB16
Column: pnas.2322203121.sd15.xlsx-Sheet1-Unnamed_294

Genes (46): B3GALT4 BCAP31 CBX1 CCT3 CDC25C CENPW CHMP2A CLEC3A COX14 CTNNB1 EIF3I EMC6 ERH ETFA HM13 HS3ST3B1 ITGB4 L1TD1 MRPL28 MRPL40 MTCH2 MYOF NDUFB8 NDUFS5 NEUROD1 NRAS OSTC PHF5A PLAU RBPMS2 RNF181 RPL27 RPL8 SEC61G SFXN1 SKIC8 SLC30A2 SLC8A3 SOX2 SPACA7 SREBF2 ST13 TMEM50A UQCRC2 USP13 YIPF5
Column: pnas.2322203121.sd15.xlsx-Sheet1-Unnamed_295

Genes (46): ACADL ACAT1 ATP5MF BRI3 CCT6A CDC27 CLEC3B CYC1 DNAJA1 DNAJB1 ERCC6L FDFT1 GBF1 HNRNPA2B1 ITPK1 KLF9 LAMP2 LSM2 MRPL40 MRPL42 MRPS18A MYOG NASP NEUROD2 NRCAM PFN1 PLG PRC1 PSMB1 PSMD7 RFTN1 RHOC RNF4 S100A10 SCAMP5 SLC25A1 SLC25A4 SLC30A3 SLC9A2 SP2 SRM SRP54 SSMEM1 TBCA TIMM10 TMX2
Column: pnas.2322203121.sd15.xlsx-Sheet1-Unnamed_296

Genes (40): ACTL6A ACTN4 ATP5F1C ATP5IF1 BCAP31 CCT3 CDK2AP2 CYB5A EGR1 ESRP1 H2AJ HJURP HS6ST3 ITPR1 LSR NACA NARS1 NDUFB2 NDUFB6 NDUFV2 NEUROG1 NRG1 PKMYT1 PLOD1 POLR2E PTMS RHOB RIF1 RIPK1 RNF7 RSRP1 SDHC SERINC3 SKIC8 SLC30A4 SLC9A3 SPARC SRP68 SUGT1 TNFRSF12A
Column: pnas.2322203121.sd15.xlsx-Sheet1-Unnamed_297

Genes (44): APLP2 BTG2 CCNB2 CCT6A CDC42 COMTD1 DDOST EIF3E ETFB FKBP10 HSBP1 HSF4 IAH1 IFT20 ITPR2 MCM6 MORF4L2 NCAPG2 NDNF NDUFA13 NDUFA5 NDUFAB1 NDUFC1 NFIA NRG3 PDIA6 PFDN6 PLOD2 POLR2J PPDPF PSMD13 RHEB RIMBP2 RPL24 RPL29 SELENOF SLC18A3 SRPRA STAT3 SURF4 TMEM147 TRIM24 UQCC5 UQCR11
Column: pnas.2322203121.sd15.xlsx-Sheet1-Unnamed_298

Genes (46): ATP6V1G1 ATRAID BOLA2 CCDC124 CCNE2 CDKN2B CFL1 CIAO2A CLEC4D CLK1 COX6A1 COX8A CTSH CYCS DNALI1 EIF2A HSPA6 IER3 ITPR3 LSM2 MAP1LC3B MRFAP1 MRPL14 NAP1L1 NF1 NFIC NRP1 ORMDL2 PARK7 PAX8 PHB2 PLOD3 PSMA5 PSMC4 RIMS3 SAP30 SLCO2A1 SSB STARD10 STC1 TMEM176B TMEM238 TUBB4B UQCRH ZFAND6 ZNF770
Column: pnas.2322203121.sd15.xlsx-Sheet1-Unnamed_299

Genes (44): AURKA BOLA3 CD2AP CISD1 CLEC4E COX4I1 CYB5R3 DYNLL2 EIF3D EXO1 GLRX5 GNG5 GSTP1 HESX1 HNRNPA1 HSP90AB1 HSP90B1 HTR1A JAK2 KCNAB1 MRPL15 MRPL35 NDUFS7 NFE2 NFIX NRP2 NUP37 PAK1IP1 PARK7 PARVA PLIN3 PRDX4 PSMB6 RANBP1 RHEB RNF125 RPL15 RPS27L SLIT1 SNRPD1 SUPT5H THOC3 TSN UBC
Column: pnas.2322203121.sd15.xlsx-Sheet1-Unnamed_300

Genes (44): ATP5MC1 BEST1 BOLA2 BUB3 CALU CLEC4F COA3 DECR1 E2F4 EIF2S1 EIF3G EMP3 H3-3B HTR2C IDH3B JAM3 LSM3 MRPS24 MT-ND4 NDUFAB1 NDUFB4 NDUFV1 NGF NINJ1 NR4A3 NRXN1 OAZ1 OST4 PLP2 PRSS12 RAB6A RAC1 RBM25 RNF17 RPL36AL SOX1 SRM STRN TKT TPI1 TSC22D1 UBE2K VAMP1 YWHAG
Column: pnas.2322203121.sd15.xlsx-Sheet1-Unnamed_301

Genes (43): ARL1 ATP5F1A AURKB CANX CLEC4G COX7A2 CYB5R3 DDX39A DPF3 ERP44 FANCL HSPD1 HTR7 JMJD1C LAMP1 LAMTOR1 MRPL52 MRPS14 MTX2 NDUFA7 NDUFB10 NGFR NINJ2 NRXN3 OLA1 P4HB PAM16 PER2 PRSS2 PSMB5 RNASEH2A RNF182 RPL27A SHCBP1L SNRPE SOX3 SPCS1 STXBP2 SYK SYPL1 TAF1D TYMS UBXN1
Column: pnas.2322203121.sd15.xlsx-Sheet1-Unnamed_302

Genes (42): ACADVL AJUBA AKT1S1 ARL6IP5 ARPC1A CAPG CCND2 COX20 CTTN DPPA4 ECI1 EIF3G GRINA HACD1 ICAM5 LYPLA1 MRPL47 MRPL57 MRPS12 NDUFV2 NHP2 NHS NLRP6 NTF3 PDLIM1 PFDN1 PSMD7 PTTG1 RFC4 RPE SERBP1 SERINC3 SIVA1 SNRNP27 SPAG9 SPCS1 SRD5A2 ST8SIA2 SUPT4H1 SYPL1 TXN2 YPEL3
Column: pnas.2322203121.sd15.xlsx-Sheet1-Unnamed_303

Genes (43): ATP5MC3 CAND1 CCT4 CLEC5A CLTB CNTN2 COQ7 CTSZ CYTH3 DYNLRB1 EOMES FAM3C FKBP11 GADD45GIP1 HERPUD1 JUN LAMTOR1 MCEE NAGK NDUFA10 NEMF NKX2-2 NOG NTN1 OAT PFDN4 PLP2 PSMA4 PSMB7 RNASEH2B RPL13A RPL37A RRBP1 SLC6A6 SLIRP SNRPA1 SOD1 SSR2 SSTR1 TAF4B TIMM8B TMCO1 WDR89
Column: pnas.2322203121.sd15.xlsx-Sheet1-Unnamed_304

Genes (45): ADSS2 ARPP19 ASAH1 ATOX1 ATP6V0E1 BIRC5 BRIX1 BUB3 CCS CLEC6A COX7B CYTH2 DDAH2 ELOA ELOC IGSF21 KCNK2 LANCL1 LAP3 MPC1 NDUFB4 NKX3-1 NOTCH1 NTN3 NUDT15 NUDT19 ORMDL2 PIP5K1B PLIN3 PSMA5 PSMA7 PSMB4 PSMC3 PSMD12 RAB1A RPS6KA5 SEC62 SERPINA10 SLC26A2 SPC25 SSTR2 TAF12 TMSB10 TSG101 ZFP36
Column: pnas.2322203121.sd15.xlsx-Sheet1-Unnamed_305

Genes (44): ABCC8 ATP6V0E1 BOLA2 BRIX1 BUB3 BZW1 CCND2 CDK4 CISD1 CLEC7A CLPP CNIH1 CSRP2 CYB5A DYNLT2B ECH1 EIF3I GABARAPL2 H3-3A HMGN3 IDH3B IL1RAPL2 IMP4 KDM1A MRPL57 NDUFC2 NKX6-1 NOTCH2 NTN4 OST4 PAIP2 PGD PSAT1 PSMA4 RAB6A RPL35A SAT1 SEC62 SERPINA11 SOX14 SPTSSA TAL1 TRIP13 VPS29
Column: pnas.2322203121.sd15.xlsx-Sheet1-Unnamed_306

Genes (38): BARX2 C1QBP CLEC9A CTNNA1 DDX21 DDX24 DNAJC2 EIF4A2 EMC6 ENY2 GFUS HMGB1 HNRNPM IL7 LNPK MRPL57 NOS1 NTRK1 PPIF PSMD1 RAB1A RABAC1 RECQL4 RGS12 RNF7 RPL41 RRAS SEM1 SERPINA12 SGK1 SLC25A39 SNRPA1 SNRPE TAL1 TALDO1 TCF12 UQCRH YPEL3
Column: pnas.2322203121.sd15.xlsx-Sheet1-Unnamed_307

Genes (46): ARF5 CANX CCT2 CHRAC1 COLEC10 COMT COX7A2 DDRGK1 EIF3K ERH FYRD1 GGA2 HAUS4 IDH1 INA KLF6 LARGE1 LGR4 MAGED1 MLX MRPL20 MRPS16 NDUFB9 NDUFS2 NONO NOP16 NOTCH2 NRG1 NUP85 PIR RNH1 RRN3 RUVBL1 SELENOS SMDT1 SNRPB2 SQSTM1 TARBP2 TBX1 TCEAL9 TMED2 TSPAN3 UQCRB VMP1 YWHAH ZRANB2
Column: pnas.2322203121.sd15.xlsx-Sheet1-Unnamed_308

Genes (41): AKIRIN1 ALDH2 BANF1 CAVIN3 CD47 COLEC11 CYC1 ELOC FDFT1 INSM2 KLK6 LGR5 LRAT MAGOH MCM10 MDH2 MED10 MRPS24 MYDGF NDUFS4 NPAS1 ODAM OXCT1 PSMC6 RACK1 RNASEH2B ROMO1 RPN2 RRP9 SERPINA5 SH3GLB2 SLC25A27 SLIRP SNRPB2 SUCLG1 TBCC TBX2 TENM2 THYN1 TLE3 TMCO1
Column: pnas.2322203121.sd15.xlsx-Sheet1-Unnamed_309

Genes (44): ARL6IP5 ATP1A1 ATP5PB BRIX1 BTG1 BUB3 CCDC92 COLEC12 COPS6 CSF1 CTNNB1 DNAJB11 ENO1 FKBP4 HSD17B12 INSRR KDELR2 KIF23 KLK8 MAP2K2 MDK NACA NDUFS3 NPAS2 OGN OPRM1 PAK1IP1 PHGDH PLP2 PNMA1 PRDX1 PRPF40A RAB14 RGS20 RSRP1 SERPINA6 SGK1 SKIC8 SNRPF TBL1X TBX5 TLL2 TRAPPC3 YWHAH
Column: pnas.2322203121.sd15.xlsx-Sheet1-Unnamed_310

Genes (43): ACTR3 ADAMTS1 ARPC1A ATP5F1A BRIX1 CCT2 CMPK1 CSPG4 CSTB DNAJB6 DUSP1 FECH GADD45B H2AZ1 KLKB1 MAPK3 MDH2 MRPS24 MSC NDC1 NDUFC1 NPHP1 NPR3 OPHN1 P2RX1 PCNA PDX1 PFDN2 POLR2F PSMC2 PTTG1 RGS2 SDF2 SEC13 SEC62 SELENOW SERF2 SERPINA7 SUMO3 TBP TCEA3 TRMT112 UNC5C
Column: pnas.2322203121.sd15.xlsx-Sheet1-Unnamed_311

Genes (43): ATP5IF1 ATXN10 CALM1 CCDC34 CD82 CHRD CSPG5 CTSA DHRS3 DYNLL2 EIF3H EIF4E EIF6 EMC6 FKBP1A GABARAPL2 GDF15 HNRNPA2B1 IRX3 IVNS1ABP KNG1 LLPH LSM4 MAGED1 MRPL34 NDUFS2 NPTX1 OR10A4 P2RX2 PLA2G7 PRDX4 RCN3 RPA3 RPN1 SERPINA9 SGO1 TBX3 TCF7L2 TCP1 TIMM13 TIPIN TMF1 TXNIP
Column: pnas.2322203121.sd15.xlsx-Sheet1-Unnamed_312

Genes (44): ABCG2 ACADVL B4GALT6 BAG3 BSG CALR CCAR1 CNIH4 COX5A CYCS EIF3M ELFN1 FKBP2 FKBP4 GEMIN7 GTF2H5 HNF1B IRX4 LAMB2 LAMB3 LAMTOR5 LAPTM4B LSM2 MRPS12 NARS1 NAXE NCBP2 NDUFA2 NFKBIA NOL4 NOP58 NPY1R OR1D2 P2RX3 PAFAH1B1 POLR2I POMP PSMD6 RBM8A SLC25A39 SNRPE TCF20 TMEM59 TMPO
Column: pnas.2322203121.sd15.xlsx-Sheet1-Unnamed_313

Genes (45): AK3 APLP2 ATP5ME CBX1 CHCHD6 CNN3 CNOT8 COX19 CRIPTO CXCL14 DAP DAZAP2 ELFN2 FKBP8 FMC1 HNRNPH3 HNRNPK ID1 IDH3G IRX5 LARGE1 MKKS MRPS7 NDUFA13 NDUFS6 NPY5R NR2F2 OR8A1 P2RX4 PPA1 PPID PSMA4 PSMB2 RHOA RPL17 RPL9 RRAGA SERPINB10 SH3GL3 SMAP1 TCEAL8 TMSB4X TRADD VCF1 WDR12
Column: pnas.2322203121.sd15.xlsx-Sheet1-Unnamed_314

Genes (43): ACAT1 AKAP4 ANAPC13 ANKRD13A ARF4 CER1 DMAC1 DNAJB6 EIF6 ELOB EMCN ESD FAM162A HRK ISL1 KIF20B LAT MAT2A MRPL24 MRPS23 NDUFA12 NDUFA3 NDUFB8 NDUFS3 NRCAM OTX2 P2RX5 PIM3 PMF1 POLR2E RCC2 RNASEH2C ROMO1 SARAF SDHC SERPINB11 SIRT1 SKIC8 TERF1 THBD TM9SF3 TMEM14C TNFAIP1
Column: pnas.2322203121.sd15.xlsx-Sheet1-Unnamed_315

Genes (43): ATF4 ATP6V0E1 BUD31 CBR3 CCNH CCT7 CDYL DDX5 DNAJC9 DPM3 ERGIC2 GADD45B GALR2 GTF2A2 ISL2 KLHL7 LCK LEFTY2 LSM2 MAF MORF4L2 MRPL34 MRPL42 MRPS15 NDUFB10 NDUFS8 NDUFV3 NKX2-1 NTRK1 NUCB1 P2RX6 PARVA PSMA2 PTGR1 SEPHS2 SERPINB12 SIRT4 SOX9 SPC25 TOMM20L TP53 TPD52 USP3
Column: pnas.2322203121.sd15.xlsx-Sheet1-Unnamed_316

Genes (43): ARL6IP1 ATF4 ATP6V1E1 ATP6V1G1 BTG2 CACNA1G CHST7 COX5B COX6B1 CSNK2B CTR9 CYC1 DRG1 EFHD1 EXOSC8 FBLN2 FREM1 GLO1 HMGB1 ICAM5 ITGA4 LASP1 LCP1 MED17 NTRK2 P2RX7 PAX6 PSMC5 PSMD7 RPL21 RTF1 S100A1 SERPINB13 SKA3 SKP1 SMIM14 THBS2 TPP2 TRIP6 TSPO TXN2 UBE2C UQCR10
Column: pnas.2322203121.sd15.xlsx-Sheet1-Unnamed_317

Genes (40): ATP5ME ATP5PO CCT3 CCT7 CFL2 DNAJB11 EIF4A1 ENO1 EXOSC5 FBXO36 FREM2 GGPS1 GPX1 HNRNPAB ILK ITPKA LAP3 LCP2 MDC1 NENF NONO NTRK3 P2RY1 PDE4B PHOX2B PRPS1 PSMB5 PSMD7 SELENOF SERPINB2 SLC17A9 TIA1 TLL1 TMBIM4 TMEM120A TMEM160 TPR VDAC2 YIF1A YWHAQ
Column: pnas.2322203121.sd15.xlsx-Sheet1-Unnamed_318

Genes (42): ACOT13 ACTG1 ATP6V1F ATP6V1G1 BAG1 CD47 CDK5R2 COMMD6 COX7A2L DEGS1 DZIP3 EEF1B2 EIF3M ELOF1 FAM234A FREM3 FTL GNG5 HINT1 JUN LGALS1 MAP2K2 MRPL12 MRPL34 NDUFS4 NUP107 OCA2 OGDH P2RY12 PDE4D POLR2L PSMC2 SEM1 SKP1 SLC23A2 SNRPF ST13 TIAL1 TMEM33 TPT1 TSPAN6 UQCRQ
Column: pnas.2322203121.sd15.xlsx-Sheet1-Unnamed_319

Genes (44): AGPAT4 APLP2 ARPP19 ATP5MF BTF3 CH25H DEGS1 DUT DYNLRB1 EIF3L ERP44 GNG12 GPC1 HSP90B1 HSPE1 IFI27 KAZALD1 KDM4A LMAN1 MDH2 MRPL13 NDUFB4 NDUFB9 OPRD1 OSTC P2RY2 PDGFA POLR2I PPID PSMA1 PSMB4 PSMG4 PTGS1 RBM39 SALL4 SELENOM SLC25A40 SRSF6 TAGLN2 TIAM1 TMBIM1 TP73 U2AF1 VCP
Column: pnas.2322203121.sd15.xlsx-Sheet1-Unnamed_320

Genes (42): AK2 ATP8B3 ATXN10 CD164 DNAJB9 EEF1G EIF4A3 EIF5 ESPL1 EWSR1 GPC2 HARS1 ID1 IFITM2 INA KCNA1 KIF20B LOX LSM2 NDUFAB1 NDUFC1 OPRK1 PABPC4 PDGFB PDHA1 PSMD11 PTTG1 RBX1 RPL7A RPL9 SERPINB5 SLC27A1 SLC39A10 SMDT1 SMIM1 SON TBCB TIMP4 TMA7 TMEM256 TRH TSC2
Column: pnas.2322203121.sd15.xlsx-Sheet1-Unnamed_321

Genes (40): AP2S1 CARMIL1 CDCA8 CHCHD1 DSTN EIF1AX GPC3 HM13 HSPA4L IFT20 KCNA3 METTL9 MRS2 NDUFS7 NFE2L3 PAK1 PDGFRA PRPF19 PSMB6 RABAC1 RPL27A RPS10 SEC11A SEC61A1 SIX6 SKP1 SLC35F2 SLC6A5 SNRPC SNU13 SPCS2 TAF1D TLE2 TM9SF2 TM9SF3 TMA7 TPD52 TRPC5 TSPY1 USP6NL
Column: pnas.2322203121.sd15.xlsx-Sheet1-Unnamed_322

Genes (42): CCT5 CD164 CTNNA1 CUTA CYB5R3 DGKI EMG1 ERP29 GPC4 IFRD1 KCNAB1 KLHDC3 LTC4S METTL26 MT-ND2 MTPN NDUFA10 NDUFB4 NDUFB5 OTX1 OXCT1 PAPSS2 PCLAF PDCD5 PDGFRB PDIA6 RBX1 REXO2 RNF14 RPA2 SCP2 SERF2 SERPINB7 SLC37A1 SPC25 SRP14 SRSF2 TCP1 TLE3 TMED2 TTC4 TUBA4A
Column: pnas.2322203121.sd15.xlsx-Sheet1-Unnamed_323

Genes (42): ARPC5 ATP5F1C BCLAF1 CALM2 CD82 CENPX COQ9 COX8A CTSH DNAJC8 ELOF1 FEZ1 GPC5 HCFC1R1 HNRNPU HSD17B12 KCNC2 LYN NDUFB6 NLN OTX2 OXCT1 PAX7 PF4 PSMD7 RANBP1 RCN3 REPS2 RSRP1 SDHB SELENOS SERP1 SERPINB8 SLC25A10 SLC5A3 TMEM205 TMEM50A TSPAN6 TUBG1 TXN2 UCN UQCRB
Column: pnas.2322203121.sd15.xlsx-Sheet1-Unnamed_324

Genes (42): AIMP2 ATP6AP1 BANF1 CALM2 CD2AP EBNA1BP2 EIF3D GNG12 GPC6 HACD1 HNRNPM HSPA9 KCNC4 KIAA0586 LYVE1 MORF4L2 MRPL4 MSC NACA NDUFA5 NDUFA9 NFKBIA NLGN4X NOP58 OVOL1 PDCD10 PF4V1 POLR2F PRELID3B PTTG1IP RBM8A SERPINB9 SLC7A6 SNRPC SYPL1 TCP1 TOP2A TULP3 UCP1 UFC1 UQCRC2 YBX1
Column: pnas.2322203121.sd15.xlsx-Sheet1-Unnamed_325

Genes (43): ATP5MC3 BSG CFL2 CRLF1 DBI DDX1 DLGAP5 EIF4G1 EIPR1 ENO1 GREM1 GSTM5 IDH3B JUND KCND3 MACF1 MANF MDC1 MOCS1 MTA3 NDUFA7 NDUFB8 PAM16 PAPPA PDGFA PIK3C2G PLAA PMF1 PRDX1 PRELID3A PSMA4 RBX1 SEC11A SEC61B SERPINC1 SKP1 SUB1 TANGO2 TSC22D1 TYK2 UCHL3 UQCRC2 VDR
Column: pnas.2322203121.sd15.xlsx-Sheet1-Unnamed_326

Genes (44): ATOX1 ATP6V0D1 CCT2 CKAP5 CLINT1 EIF4E2 GSTO2 GUK1 HMOX1 HPX HSPA9 KCNH1 KLF4 KPNB1 LASP1 MAFF MAGOH MRPL51 NDUFB9 NDUFS2 NDUFS5 NDUFS7 NONO PA2G4 PAPOLA PAX1 PDGFB PIK3CB POLR2G ROMO1 SERPIND1 SLC25A3 SMC1B SUMO3 TMED4 TMEM167A TMEM176B TTF1 U2AF1 USP14 VIPR2 XBP1 ZNF398 ZNF516
Column: pnas.2322203121.sd15.xlsx-Sheet1-Unnamed_327

Genes (43): ATP5MK BOLA2 CDC123 CHCHD7 COX6A1 ELOC GLUD1 H2AJ HINT1 HSPA9 JUND KCNH3 LGALSL MAFG MCEE MRPL19 MRPL54 NAA38 OSGEP PAX2 PDGFC PIK3CD POLR2M PRORP PSMA4 RANBP1 RBM25 RBM39 RPN1 RRBP1 SEMA6A SERPINE1 SLIT2 SMS TIMM13 TOMM22 TSPAN6 TUBG1 TULP2 UBE2D3 WIPI1 WNT1 ZYX
Column: pnas.2322203121.sd15.xlsx-Sheet1-Unnamed_328

Genes (42): ABCD3 ARHGAP11A BCAP31 CACYBP CD9 CIAO2B COXFA4 CYP51A1 GTF3C6 HNRNPA3 HSD17B12 ITLN1 KCNK12 LAMP1 LAPTM4A LHX2 LRRN1 MAFK MYDGF NDUFA8 PAM16 PAX3 PDGFD PIK3CG PNKD POLR2E PSMB5 PTOV1 PUM1 RPL19 SEC22B SERPINE2 SF3B5 SLC25A39 SMU1 SNIP1 SPATA21 SPCS2 TXNRD1 UBE2G2 UQCRC1 WNT2
Column: pnas.2322203121.sd15.xlsx-Sheet1-Unnamed_329

Genes (44): AKIRIN2 ATP5ME CACHD1 CCND1 CISD1 CMPK1 COX7B DNAJC6 EIF4E2 H1-0 KCNK13 KL LGALS1 LITAF LSM6 MAP2K4 MAPRE1 METAP2 MXD4 NDUFB6 NFE2L2 PAX5 PBDC1 PDAP1 PDGFRA PIP5K1A PNP PPP1CA RAB2A RPL10A RPL7L1 RTN4 SERPINE3 SLC35B1 SMIM14 SNRNP40 TMEM63A UBC UCHL1 UCP2 WNT6 YWHAZ ZC3H15 ZYX
Column: pnas.2322203121.sd15.xlsx-Sheet1-Unnamed_330

Genes (43): AFG2A AKR1A1 ARL6IP1 BANF1 CCNB1 CENPX CHCHD3 DDX1 DLD DYNC1I2 FAM162A GABARAPL1 HSPA5 KCNK2 KLF2 LGALS12 LITAF LSM8 MAPK1 MELK MRFAP1 MRPS10 NAA38 NDUFB3 NTN1 ORMDL2 PAX6 PDGFRB PGD PIP5K1C PPM1G PSMD1 SERPINF1 SINHCAF TEX261 TM2D2 TMEM98 TOMM7 UBE2D3 UQCRB USP4 WNT7A ZNF646
Column: pnas.2322203121.sd15.xlsx-Sheet1-Unnamed_331

Genes (43): ABCC3 BCKDHA BOLA3 CLTB COX6C CPT1A CYB5R3 DNAJC2 ECEL1 HDAC9 IFRD1 KCNK4 LAMP2 LGALS2 MAPK14 MRPL54 NANS NDUFS4 PAX7 PCNA PDPK1 PLA2G10 POLR1D PPA1 PRDM14 RAB1A RPF2 RRBP1 RSL1D1 SAR1A SERPINF2 SNRPB2 SRSF12 SUMO1 TCEAL9 TOMM40 TOMM70 TPI1 TSPAN4 UCHL3 UQCRC2 UQCRFS1 WNT10B
Column: pnas.2322203121.sd15.xlsx-Sheet1-Unnamed_332

Paper: PMC11252802 (part 12 of 16)
